Paper: PMC8505388
Gene lists read by software from the paper's tables and supplementary files (Rummagene). Names were converted to human gene symbols, whatever the organism studied; row order is not kept.

Column: 10549_2021_Article_6333.nxml--Gene_risk
Genes (10): TP53 CHEK2 STK11 BRCA2 ATM PALB2 PTEN CDH1 BRCA1 NF1
